Paper: PMC6540453
Source: Rummagene, which extracts columns of genes from supplementary tables. Genes are given as human symbols even where the study used another organism, and not in the table's order.

Column: 13046_2019_1222_MOESM4_ESM.xls-Sheet1-Supplementary_Table_2_Correlation_of_BTF3_and_CSC_markers
Caption: 22RV1 (d) cells. Cells transfected as above were mixed with Matrigel and plated in 2**4**  Table S2. xls Correlation of BTF3 expression and CSC markers. (XLS 26 kb)
Genes (5): BTF3 NANOG CD44 SOX2 PROM1

Column: 13046_2019_1222_MOESM4_ESM.xls-Sheet1-Unnamed_1
Caption: 22RV1 (d) cells. Cells transfected as above were mixed with Matrigel and plated in 2**4**  Table S2. xls Correlation of BTF3 expression and CSC markers. (XLS 26 kb)
Genes (5): CD44 PROM1 NANOG SOX2 AR
